Source: Rummagene, which extracts columns of genes from supplementary tables. Genes are given as human symbols even where the study used another organism, and not in the table's order.

Genes (6): ATP5PF, F8, F7, F5, F3, F2
Column: 41598_2021_92601_MOESM10_ESM.xlsx-Fastq_analysis_2-Unnamed_1; 41598_2021_Article_92601.nxml--Unnamed_0
Caption: The total number of reads generated for each library are indicated in Supplementary Table **S2**  Supplementary Table 2

Paper: PMC8242048
